Paper: PMC7780032
Source: Rummagene, which extracts columns of genes from supplementary tables. Genes are given as human symbols even where the study used another organism, and not in the table's order.

Column: CAS-112-296-s002.xlsx-Sheet1-Biomarker
Caption: 2B (n = 14), 3A (n = 16), and 3B (n = 1) (Table **S1**)  Tab S1  Click here for additional data file
Genes (22): BAP1, BRAF, BRCA2, BRIP1, CDK4, CTNNB1, EGFR, ERBB2, FGFR1, FGFR2, FLT3, HRAS, IDH1, KIT, KRAS, MET, NF1, NTRK1, PALB2, PTEN, ROS1, STK11

Column: CAS-112-296-s003.xlsx-Sheet1-Biomarker
Caption: Among the 46 patients, five had more than two MBRTs (Table **S2**)  Tab S2  Click here for additional data file
Genes (5): AKT1, BRAF, BRCA2, KIT, NTRK1
